Paper: PMC11913067
Source: Rummagene, which extracts columns of genes from supplementary tables. Genes are given as human symbols even where the study used another organism, and not in the table's order.

Column: mv-v31-23.nxml-Table_1-Gene
Genes (10): CAST, COL1A1, COL5A1, ERMP1, MAP3K19, MPDZ, MYOF, TGFBI, WNT10A, WNT16
